Paper: PMC10975841
Source: Rummagene, which extracts columns of genes from supplementary tables. Genes are given as human symbols even where the study used another organism, and not in the table's order.

Column: nutrients-16-00877.nxml-Table_4-Gene_Names
Genes (19): AMBRA1, CACNA1A, CARD11, CC2D2A, CDK15, ERICH6, FAM227B, HLA-DQB1, ICAM4, KIAA0232, KMT2C, MED13L, NMNAT3, RBM42, SYNE3, TFIP11, TTLL8, TUBGCP6, ZNF487
